Gene lists read by software from the paper's tables and supplementary files (Rummagene). Names were converted to human gene symbols, whatever the organism studied; row order is not kept.

Genes (1012): A2M, ABL1, ABL2, ACAN, ACE2, ACP1, ACP5, ACVR1B, ACVRL1, ACY1, ADAM12, ADAM9, ADAMTS1, ADAMTS13, ADAMTS15, ADAMTS4, ADAMTS5, ADCYAP1, ADGRE2, ADGRG5, ADIPOQ, ADSL, AFM, AGER, AGR2, AGRP, AGT, AHSG, AIF1, AIMP1, AIP, AK1, AKR1A1, AKR7A2, ALB, ALCAM, ALPL, AMH, AMHR2, AMN, ANG, ANGPT1, ANGPT2, ANGPT4, ANGPTL3, ANGPTL4, ANP32B, ANXA1, ANXA2, ANXA6, APCS, APOA1, APOB, APOD, APOE, APP, AREG, ARG1, ARID3A, ARPP19, ARSA, ARSB, ARTN, ASGR1, ATP5F1B, AURKA, AURKB, AZU1, B2M, BCAM, BCAN, BCAR3, BCL2, BCL2A1, BCL2L1, BDNF, BGN, BIRC3, BIRC5, BIRC7, BMP1, BMP10, BMP6, BMP7, BMPER, BMPR1A, BMPR2, BMX, BOC, BPI, BRF1, BSG, BST1, BTK, C1QBP, C1R, C1S, C2, C3, C5, C6, C7, C9, CA1, CA10, CA2, CA3, CA4, CA6, CA7, CA9, CADM1, CADM3, CALR, CAMK1, CAMK1D, CAMK2A, CAMK2B, CAMK2D, CAMKK1, CAPG, CASP10, CASP2, CASP3, CAST, CAT, CBX5, CCDC80, CCL1, CCL11, CCL13, CCL16, CCL17, CCL18, CCL19, CCL2, CCL20, CCL21, CCL22, CCL23, CCL24, CCL25, CCL27, CCL28, CCL5, CCL7, CCL8, CCN2, CCN4, CCNB1, CD109, CD163, CD200, CD200R1, CD207, CD209, CD22, CD226, CD27, CD274, CD300C, CD33, CD36, CD4, CD40LG, CD48, CD55, CD5L, CD70, CD80, CD84, CD86, CDC37, CDC42BPB, CDH1, CDH12, CDH15, CDH2, CDH3, CDH5, CDH6, CDKN1B, CDNF, CDON, CFB, CFC1, CFD, CFH, CFHR5, CFI, CFL1, CFP, CHEK1, CHEK2, CHIT1, CHL1, CHRDL1, CHST15, CHST2, CHST6, CKAP2, CKB, CKM, CLEC11A, CLEC1B, CLEC4M, CLEC7A, CLIC1, CLU, CMA1, CMPK1, CNDP1, CNDP2, CNTF, CNTFR, CNTN1, CNTN2, CNTN4, CNTN5, COL18A1, COL23A1, COL8A1, COLEC11, COLEC12, COMMD7, COTL1, CPB2, CPE, CPNE1, CRISP3, CRK, CRLF2, CRP, CRTAM, CSF1, CSF1R, CSF2, CSF3, CSF3R, CSK, CSN1S1, CST1, CST2, CST3, CST4, CST5, CST6, CST7, CTF1, CTLA4, CTSA, CTSB, CTSC, CTSD, CTSE, CTSG, CTSH, CTSS, CTSV, CTSZ, CX3CL1, CXCL1, CXCL10, CXCL11, CXCL12, CXCL13, CXCL16, CXCL5, CXCL6, CXCL8, CYCS, CYP3A4, DAPK2, DBNL, DCN, DCTN2, DCTPP1, DDC, DDR2, DDX19B, DHH, DIABLO, DKK1, DKK3, DKK4, DKKL1, DLL1, DLL4, DMP1, DNAJB1, DNAJC19, DPP7, DPT, DSC3, DSG1, DSG2, DUSP3, DYNLL1, DYNLRB1, DYRK3, ECE1, ECM1, EDA, EDA2R, EDAR, EFNA4, EFNA5, EFNB3, EGFR, EHMT2, EIF4A3, EIF4EBP2, EIF4G2, EIF5, EIF5A, ELANE, ENG, ENPP7, ENTPD1, ENTPD3, ENTPD5, EPB41, EPHA1, EPHA10, EPHA2, EPHA3, EPHA5, EPHB2, EPHB4, EPHB6, EPO, EPOR, EPS15L1, ERAP1, ERBB2, ERBB3, ERBB4, EREG, ERP29, ESAM, ESD, ESM1, ESR1, ETHE1, F10, F11, F2, F3, F5, F7, F9, FABP3, FABP5, FAM107B, FAP, FASLG, FCAR, FCER2, FCGR1A, FCGR3B, FCN1, FCN2, FCN3, FCRL3, FER, FETUB, FGF1, FGF10, FGF12, FGF16, FGF17, FGF18, FGF19, FGF2, FGF20, FGF23, FGF4, FGF5, FGF6, FGF7, FGF8, FGF9, FGFR1, FGFR2, FGFR3, FGFR4, FGG, FGR, FLRT1, FLT3, FLT3LG, FLT4, FN1, FOLH1, FRZB, FST, FSTL3, FUT3, FUT5, FYN, GAPDH, GAS1, GCG, GCKR, GDF11, GDF2, GDF5, GDF9, GDI2, GFAP, GFRA1, GFRA2, GFRA3, GHR, GNLY, GNS, GOT1, GP1BA, GP6, GPC2, GPC3, GPC5, GPI, GPNMB, GPT, GRAP2, GREM1, GRK2, GRN, GSN, GSTA3, GSTP1, GZMA, GZMB, GZMH, H1-2, H2AZ1, HAMP, HAPLN1, HAT1, HAVCR2, HBEGF, HCK, HDAC8, HDGFL2, HGF, HGFAC, HIBADH, HINT1, HIPK3, HJV, HMGB1, HMGCR, HMOX2, HNRNPA2B1, HNRNPAB, HP, HPGD, HPX, HRG, HS6ST1, HSD17B1, HSD17B10, HSPD1, HTRA2, IBSP, ICAM1, ICAM2, ICAM3, ICAM5, ICOS, ICOSLG, IDE, IDS, IDUA, IFNA2, IFNG, IFNGR1, IFNL1, IFNL2, IGF1, IGF1R, IGF2R, IGFBP1, IGFBP2, IGFBP3, IGFBP4, IGFBP5, IGFBP6, IGFBP7, IL10, IL10RB, IL11, IL11RA, IL12RB1, IL12RB2, IL13, IL13RA1, IL15RA, IL16, IL17A, IL17B, IL17D, IL17F, IL17RA, IL17RB, IL17RC, IL17RD, IL18BP, IL18R1, IL18RAP, IL19, IL1A, IL1B, IL1R1, IL1RAP, IL1RAPL2, IL2, IL20, IL20RA, IL22, IL22RA1, IL22RA2, IL23R, IL24, IL25, IL27, IL27RA, IL2RA, IL2RG, IL3, IL33R, IL34, IL36R, IL37, IL3RA, IL4, IL4R, IL5, IL5RA, IL6, IL6R, IL6ST, IL7, IL7R, IMPDH1, IMPDH2, ING1, INHBA, INS, INSR, ITIH4, JAG1, JAG2, JAK2, JAM2, JAM3, JAML, KAT6A, KDR, KIF23, KIR2DL4, KIRREL3, KIT, KLK11, KLK12, KLK13, KLK14, KLK3, KLK4, KLK5, KLK6, KLK7, KLK8, KLKB1, KLRF1, KNG1, KPNA2, KPNB1, KRAS, KREMEN2, KRT18, KYNU, L1CAM, LAG3, LAYN, LBP, LCK, LCMT1, LCN2, LCORL, LDHB, LEP, LEPR, LGALS2, LGALS3, LGALS3BP, LGALS4, LGALS8, LGMN, LIFR, LILRB1, LILRB2, LIN7B, LMNB1, LPO, LRIG3, LRP8, LRPAP1, LRRTM1, LSAMP, LTA, LTA4H, LTBR, LTF, LY86, LY9, LYN, LYVE1, LYZ, MAP2K1, MAP2K2, MAP2K4, MAPK1, MAPK11, MAPK12, MAPK13, MAPK14, MAPK3, MAPK8, MAPK9, MAPKAPK2, MAPKAPK3, MAPKAPK5, MAPT, MASP1, MATK, MATN3, MB, MBD4, MBL2, MDH1, MDK, MDM2, MED1, MEPE, MET, METAP1, METAP2, MFGE8, MIA, MICB, MIF, MMEL1, MMP1, MMP10, MMP12, MMP13, MMP14, MMP16, MMP17, MMP2, MMP3, MMP7, MMP8, MMP9, MPL, MPO, MRC1, MRC2, MSLN, MSN, MSR1, MST1, MST1R, NAAA, NACA, NAGK, NAMPT, NANOG, NAPA, NBL1, NCAM1, NCK1, NCR1, NCR2, NCR3, NGF, NID1, NID2, NLGN4X, NME1, NMT1, NOG, NOTCH1, NOTCH2, NOTCH3, NPPB, NR3C1, NRCAM, NRG1, NRP1, NRXN1, NRXN3, NSFL1C, NTF3, NTF4, NTN4, NTRK1, NTRK2, NTRK3, NUDCD3, NXPH1, OCIAD1, OLFM4, OLR1, OMD, OPCML, OSM, P4HB, PA2G4, PAFAH1B2, PAK3, PAK5, PAK6, PAPPA, PARK7, PCNA, PCSK7, PDCD1LG2, PDE11A, PDE2A, PDE3A, PDE4D, PDE5A, PDE7A, PDE9A, PDGFA, PDGFB, PDGFC, PDGFRB, PDIA3, PDK1, PDPK1, PEBP1, PECAM1, PES1, PF4, PFDN5, PGAM1, PGD, PGF, PGK1, PGLYRP1, PI3, PIGR, PIK3CG, PIM1, PKM, PLA2G1B, PLA2G2A, PLA2G2E, PLA2G5, PLA2G7, PLAT, PLAU, PLAUR, PLCG1, PLG, PLK1, PLXNC1, POMC, PON1, POR, POSTN, PPA1, PPBP, PPIA, PPIB, PPID, PPIE, PPIF, PPP3R1, PPY, PRDX1, PRDX5, PRDX6, PRKACA, PRKCA, PRKCB, PRKCD, PRKCG, PRKCI, PRKCQ, PRKCZ, PRL, PRLR, PROC, PROK1, PROS1, PRSS1, PRSS2, PRSS22, PRSS27, PRSS3, PRTN3, PSMA1, PSMA2, PSMD7, PSME1, PSME3, PSPN, PTEN, PTGS2, PTH, PTHLH, PTK2, PTK6, PTN, PTPN1, PTPN11, PTPN2, PTPN6, PYY, RAC1, RAD51, RAN, RARRES2, RASA1, RB1, RBM39, RBP4, RELT, REN, RET, RETN, RGMA, RGMB, ROBO2, ROBO3, ROR1, RPS27A, RPS3, RPS6KA3, RPS6KA5, RPS7, RSPO2, RTN4, RTN4R, S100A9, SCARB2, SCARF1, SCARF2, SCGB2A1, SCT, SELE, SELL, SELP, SEMA3A, SEMA3E, SEMA6A, SERPINA1, SERPINA3, SERPINA4, SERPINA5, SERPINA6, SERPINA7, SERPINC1, SERPIND1, SERPINE1, SERPINE2, SERPINF2, SERPING1, SET, SEZ6L2, SFN, SFRP1, SFTPD, SGTA, SH2D1A, SHBG, SHC1, SHH, SIGLEC1, SIGLEC6, SIGLEC7, SIGLEC9, SIRT2, SKP1, SLAMF6, SLAMF7, SLC25A18, SLITRK5, SLPI, SMPDL3A, SNRPF, SNX4, SOD1, SORCS2, SPARCL1, SPHK1, SPHK2, SPINT1, SPINT2, SPOCK1, SPOCK2, SPON1, SPTAN1, SRC, SSRP1, SST, STAB2, STC1, STIP1, STK16, STK17B, STX1A, SYNCRIP, TACSTD2, TBK1, TBP, TEC, TEK, TF, TFF3, TFPI, TG, TGFB1, TGFB2, TGFB3, TGFBR2, TGFBR3, TGM3, THBS1, THBS2, THBS4, TIE1, TIMP1, TIMP2, TIMP3, TK1, TKT, TLR2, TLR4, TMPRSS15, TNC, TNF, TNFAIP6, TNFRSF10A, TNFRSF10D, TNFRSF11A, TNFRSF11B, TNFRSF12A, TNFRSF13B, TNFRSF13C, TNFRSF14, TNFRSF17, TNFRSF18, TNFRSF19, TNFRSF1A, TNFRSF1B, TNFRSF21, TNFRSF25, TNFRSF4, TNFRSF8, TNFRSF9, TNFSF11, TNFSF13B, TNFSF14, TNFSF15, TNFSF18, TNFSF4, TNFSF8, TNFSF9, TOP1, TPI1, TPM1, TPM2, TPO, TPSB2, TPSG1, TPT1, TSLP, TXNDC12, TYK2, TYMS, TYRO3, UBE2I, UBE2L3, UBE2N, UCHL1, UFC1, UFM1, ULBP1, ULBP2, ULBP3, UNC5C, UNC5D, VCAM1, VEGFA, VEGFC, VIP, VTA1, VWF, WFIKKN2, WIF1, WNT7A, XCL1, XPNPEP1, XRCC6, YES1, ZAP70
Column: jjy190_suppl_supplementary_tables.xlsx-S2_mRNA-prot_corr-Unnamed_9
Caption: [FACS, Materials and Methods]. The plasma proteome was not associated with immune cell compositions [**Table S13**]  Click here for additional data file

Genes (1224): A2M, ABL1, ABL2, ACAN, ACE2, ACP1, ACP5, ACVR1B, ACVRL1, ACY1, ADAM12, ADAM9, ADAMTS1, ADAMTS13, ADAMTS15, ADAMTS4, ADAMTS5, ADCYAP1, ADGRE2, ADGRG5, ADIPOQ, ADM, ADSL, AFM, AFP, AGER, AGR2, AGRP, AGT, AHSG, AIF1, AIMP1, AIP, AK1, AKR1A1, AKR7A2, AKT2, ALB, ALCAM, ALDOA, ALPL, AMH, AMIGO2, AMN, ANG, ANGPT1, ANGPT2, ANGPT4, ANGPTL3, ANGPTL4, ANK2, ANP32B, ANXA1, ANXA2, ANXA5, ANXA6, APCS, APOA1, APOB, APOD, APOE, APOL1, APOM, APP, AREG, ARG1, ARID3A, ARPP19, ARSA, ARSB, ARTN, ASAH2, ASGR1, ATP5F1B, ATP5PO, AURKA, AURKB, AZU1, B2M, BAD, BCAM, BCAN, BCAR3, BCL2, BCL2A1, BCL2L1, BCL2L2, BCL6, BDNF, BGLAP, BGN, BID, BIRC3, BIRC5, BIRC7, BMP1, BMP10, BMP6, BMP7, BMPER, BMPR1A, BMPR2, BMX, BOC, BPI, BRF1, BSG, BST1, BTC, BTK, C1QBP, C1R, C1S, C2, C3, C5, C6, C7, C9, CA1, CA10, CA13, CA2, CA3, CA4, CA6, CA7, CA9, CADM1, CADM3, CALR, CAMK1, CAMK1D, CAMK2A, CAMK2B, CAMK2D, CAMKK1, CAPG, CASP10, CASP2, CASP3, CAST, CAT, CBX5, CCDC80, CCL1, CCL11, CCL13, CCL14, CCL15, CCL16, CCL17, CCL18, CCL19, CCL2, CCL20, CCL21, CCL22, CCL23, CCL24, CCL25, CCL26, CCL27, CCL28, CCL3, CCL3L1, CCL4L1, CCL5, CCL7, CCL8, CCN2, CCN4, CCN6, CCNB1, CD109, CD163, CD177, CD200, CD200R1, CD207, CD209, CD22, CD226, CD244, CD27, CD274, CD300C, CD33, CD36, CD38, CD4, CD40LG, CD47, CD48, CD55, CD59, CD5L, CD63, CD70, CD80, CD83, CD84, CD86, CD93, CDC37, CDC42BPB, CDH1, CDH12, CDH15, CDH2, CDH3, CDH5, CDH6, CDKN1B, CDNF, CDON, CEBPB, CFB, CFC1, CFD, CFH, CFHR5, CFI, CFL1, CFP, CHEK1, CHEK2, CHGA, CHI3L1, CHIT1, CHKB, CHL1, CHRDL1, CHST15, CHST2, CHST6, CKAP2, CKB, CKM, CLC, CLEC11A, CLEC1B, CLEC4M, CLEC7A, CLIC1, CLU, CMA1, CMPK1, CNDP1, CNDP2, CNTF, CNTFR, CNTN1, CNTN2, CNTN4, CNTN5, COL18A1, COL23A1, COL8A1, COLEC11, COLEC12, COMMD7, COTL1, CPB2, CPE, CPNE1, CRELD1, CRIPTO, CRISP3, CRK, CRLF2, CRP, CRTAM, CRYZL1, CSF1, CSF1R, CSF2, CSF3, CSF3R, CSK, CSNK2A1, CSRP3, CST1, CST2, CST3, CST4, CST5, CST6, CST7, CTF1, CTLA4, CTSA, CTSB, CTSC, CTSD, CTSE, CTSF, CTSG, CTSH, CTSS, CTSV, CTSZ, CX3CL1, CXCL1, CXCL10, CXCL11, CXCL12, CXCL13, CXCL16, CXCL5, CXCL6, CXCL8, CXCL9, CYCS, CYP3A4, DAPK2, DBNL, DCN, DCTN2, DCTPP1, DDC, DDR1, DDR2, DDX19B, DHH, DIABLO, DKK1, DKK3, DKK4, DKKL1, DLL1, DLL4, DNAJB1, DNAJC19, DPP7, DPT, DSC2, DSC3, DSCAM, DSG1, DSG2, DUSP3, DYNLL1, DYNLRB1, DYRK3, ECE1, ECM1, EDA, EDA2R, EDAR, EEF1B2, EFEMP1, EFNA2, EFNA3, EFNA4, EFNA5, EFNB1, EFNB2, EFNB3, EGF, EGFR, EHMT2, EIF4A3, EIF4EBP2, EIF4G2, EIF4H, EIF5, EIF5A, ELANE, ENG, ENO1, ENO2, ENPP7, ENTPD1, ENTPD3, ENTPD5, EPB41, EPHA1, EPHA10, EPHA2, EPHA3, EPHA5, EPHB2, EPHB4, EPHB6, EPO, EPOR, EPS15L1, ERAP1, ERBB2, ERBB3, ERBB4, EREG, ERP29, ESAM, ESD, ESM1, ESR1, ETHE1, F10, F11, F2, F3, F5, F7, F9, FABP1, FABP3, FABP5, FAM107A, FAM107B, FAM3B, FAM3D, FAP, FAS, FASLG, FCAR, FCER2, FCGR1A, FCGR2A, FCGR2B, FCGR3B, FCN1, FCN2, FCN3, FCRL3, FER, FETUB, FGF1, FGF10, FGF12, FGF16, FGF17, FGF18, FGF19, FGF2, FGF20, FGF23, FGF4, FGF5, FGF6, FGF7, FGF8, FGF9, FGFR1, FGFR2, FGFR3, FGFR4, FGG, FGR, FLRT1, FLRT2, FLRT3, FLT3, FLT3LG, FLT4, FN1, FOLH1, FRZB, FST, FSTL1, FSTL3, FTCD, FUT3, FUT5, FYN, GAPDH, GAS1, GCG, GCKR, GDF11, GDF15, GDF2, GDF5, GDF9, GDI2, GDNF, GFAP, GFRA1, GFRA2, GFRA3, GH1, GHR, GHRL, GNLY, GNS, GOT1, GP1BA, GP6, GPC2, GPC3, GPC5, GPC6, GPD1, GPI, GPNMB, GPT, GRAP2, GRB2, GREM1, GRK2, GRN, GRP, GSN, GSTA3, GSTP1, GZMA, GZMB, GZMH, H1-2, H2AC25, H2AZ1, H2BC21, H3C1, HAAO, HAMP, HAPLN1, HAT1, HAVCR2, HBEGF, HCK, HDAC8, HDGFL2, HEMK2, HGF, HGFAC, HHLA2, HIBADH, HIF1A, HINT1, HIPK3, HJV, HK1, HK2, HMGB1, HMGCR, HMGN1, HMOX2, HNRNPA2B1, HNRNPAB, HNRNPK, HP, HPGD, HPX, HRG, HS6ST1, HSD17B1, HSD17B10, HSP90AB1, HSPA1A, HSPA8, HSPB1, HSPD1, HTRA2, IBSP, ICAM1, ICAM2, ICAM3, ICAM5, ICOS, ICOSLG, IDE, IDS, IDUA, IFNA10, IFNA2, IFNA7, IFNAR1, IFNB1, IFNG, IFNGR1, IFNGR2, IFNL1, IFNL2, IGF1, IGF1R, IGF2R, IGFBP1, IGFBP2, IGFBP3, IGFBP4, IGFBP5, IGFBP6, IGFBP7, IL10, IL10RA, IL10RB, IL11, IL12RB1, IL12RB2, IL13, IL13RA1, IL15RA, IL16, IL17A, IL17B, IL17D, IL17F, IL17RA, IL17RB, IL17RC, IL17RD, IL18BP, IL18R1, IL18RAP, IL19, IL1A, IL1B, IL1R1, IL1R2, IL1RAP, IL1RAPL2, IL1RN, IL2, IL20, IL20RA, IL22, IL22RA1, IL22RA2, IL23R, IL24, IL25, IL27RA, IL2RA, IL2RG, IL3, IL33R, IL34, IL36A, IL36B, IL36R, IL37, IL3RA, IL4, IL4R, IL5, IL5RA, IL6, IL6R, IL6ST, IL7, IL7R, IL9, IMPDH1, IMPDH2, ING1, INHBA, INS, INSR, IRF1, ISG15, ISLR2, ITIH4, JAG1, JAG2, JAK2, JAM2, JAM3, JAML, JUN, KAT6A, KDR, KEAP1, KIF23, KIR2DL4, KIR3DL2, KIR3DS1, KIRREL3, KIT, KLK11, KLK12, KLK13, KLK14, KLK3, KLK4, KLK5, KLK6, KLK7, KLK8, KLKB1, KLRF1, KLRK1, KNG1, KPNA2, KPNB1, KRAS, KREMEN2, KRT18, KYNU, L1CAM, LAG3, LAYN, LBP, LCK, LCMT1, LCN2, LCORL, LDHB, LDLR, LEP, LEPR, LGALS2, LGALS3, LGALS3BP, LGALS4, LGALS7, LGALS8, LGALS9, LGMN, LIFR, LILRB1, LILRB2, LIN7B, LMAN2, LMNB1, LPO, LRIG3, LRP1, LRP1B, LRP8, LRPAP1, LRRK2, LRRTM1, LRRTM3, LSAMP, LTA, LTA4H, LTBP4, LTBR, LTF, LUM, LY86, LY9, LYN, LYPD3, LYVE1, LYZ, MAP2K1, MAP2K2, MAP2K3, MAP2K4, MAPK1, MAPK11, MAPK12, MAPK13, MAPK14, MAPK3, MAPK8, MAPK9, MAPKAPK2, MAPKAPK3, MAPKAPK5, MAPT, MASP1, MATK, MATN2, MATN3, MB, MBD4, MBL2, MCL1, MDH1, MDK, MDM2, MED1, MEPE, MET, METAP1, METAP2, MFGE8, MFRP, MIA, MICA, MICB, MIF, MMEL1, MMP1, MMP10, MMP12, MMP13, MMP14, MMP16, MMP17, MMP2, MMP3, MMP7, MMP8, MMP9, MPL, MPO, MRC1, MRC2, MSLN, MSN, MSR1, MST1, MST1R, MSTN, MUC1, MYBPC1, MYC, NAAA, NACA, NAGK, NAMPT, NANOG, NAPA, NBL1, NCAM1, NCK1, NCR1, NCR2, NCR3, NEGR1, NGF, NID1, NID2, NLGN4X, NME1, NME2, NMT1, NOG, NOTCH1, NOTCH2, NOTCH3, NPPA, NPPB, NR1D1, NR3C1, NRCAM, NRG1, NRG4, NRP1, NRXN1, NRXN3, NSFL1C, NTF3, NTF4, NTN1, NTN4, NTRK1, NTRK2, NTRK3, NUDCD3, NXPH1, OAS1, OCIAD1, OLFM4, OLR1, OMD, OPCML, OSM, P4HB, PA2G4, PAFAH1B2, PAK3, PAK5, PAK6, PAPPA, PARK7, PCNA, PCSK7, PCSK9, PDCD1LG2, PDE11A, PDE1A, PDE2A, PDE3A, PDE4D, PDE5A, PDE7A, PDE9A, PDGFA, PDGFB, PDGFC, PDGFRA, PDGFRB, PDIA3, PDK1, PDPK1, PDXK, PDXP, PEBP1, PECAM1, PES1, PEX5, PF4, PFDN5, PGAM1, PGD, PGF, PGK1, PGLYRP1, PGM1, PI3, PIANP, PIAS4, PIGR, PIK3CG, PIM1, PKM, PLA2G10, PLA2G1B, PLA2G2A, PLA2G2E, PLA2G5, PLA2G7, PLAT, PLAU, PLAUR, PLCG1, PLG, PLK1, PLXNB2, PLXNC1, POMC, PON1, POR, POSTN, PPA1, PPBP, PPIA, PPIB, PPID, PPIE, PPIF, PPP3R1, PPY, PRDX1, PRDX5, PRDX6, PRKACA, PRKCA, PRKCB, PRKCD, PRKCG, PRKCI, PRKCQ, PRKCZ, PRL, PRLR, PROC, PROK1, PROS1, PRSS1, PRSS2, PRSS22, PRSS27, PRSS3, PRTN3, PSMA1, PSMA2, PSMA6, PSMD7, PSME1, PSME3, PSPN, PTEN, PTGS2, PTH, PTHLH, PTK2, PTK6, PTN, PTPN1, PTPN11, PTPN2, PTPN6, PYY, RAC1, RAC3, RAD51, RAN, RARRES2, RASA1, RB1, RBM39, RBP4, REG1A, REG4, RELT, REN, RET, RETN, RGMA, RGMB, RNASEH1, RNF43, ROBO2, ROBO3, ROR1, RPS27A, RPS3, RPS3A, RPS6KA3, RPS6KA5, RPS7, RPSA, RSPO2, RSPO3, RSPO4, RTN4, RTN4R, RXFP1, S100A12, S100A4, S100A6, S100A7, S100A9, SAA1, SBDS, SCARB2, SCARF1, SCARF2, SCGB2A1, SCT, SECTM1, SELE, SELL, SELP, SEMA3A, SEMA3E, SEMA5A, SEMA6A, SEMA6B, SERPINA1, SERPINA10, SERPINA3, SERPINA4, SERPINA5, SERPINA6, SERPINA7, SERPINC1, SERPIND1, SERPINE1, SERPINE2, SERPINF1, SERPINF2, SERPING1, SET, SEZ6L2, SFN, SFRP1, SFTPD, SGTA, SH2D1A, SHBG, SHC1, SHH, SIGLEC1, SIGLEC14, SIGLEC6, SIGLEC7, SIGLEC9, SIRPA, SIRT2, SKP1, SLAMF6, SLAMF7, SLC25A18, SLITRK1, SLITRK5, SLPI, SMAD2, SMAD3, SMOC1, SMPDL3A, SNAP25, SNCA, SNRPF, SNX4, SOD1, SOD2, SOD3, SORCS2, SOST, SPARC, SPARCL1, SPHK1, SPHK2, SPINT1, SPINT2, SPOCK1, SPOCK2, SPON1, SPP1, SPTAN1, SRC, SSRP1, SST, STAB2, STAT1, STAT3, STAT6, STC1, STIP1, STK16, STK17B, STUB1, STX1A, SUMO3, SYNCRIP, TACSTD2, TAGLN2, TBK1, TBP, TEC, TEK, TF, TFF1, TFF2, TFF3, TFPI, TG, TGFB1, TGFB2, TGFB3, TGFBI, TGFBR2, TGFBR3, TGM3, THBS1, THBS2, THBS4, THPO, TIE1, TIMP1, TIMP2, TIMP3, TK1, TKT, TLR2, TLR4, TMPRSS15, TNC, TNF, TNFAIP6, TNFRSF10A, TNFRSF10B, TNFRSF10D, TNFRSF11A, TNFRSF11B, TNFRSF12A, TNFRSF13B, TNFRSF13C, TNFRSF14, TNFRSF17, TNFRSF18, TNFRSF19, TNFRSF1A, TNFRSF1B, TNFRSF21, TNFRSF25, TNFRSF4, TNFRSF6B, TNFRSF8, TNFRSF9, TNFSF11, TNFSF12, TNFSF13B, TNFSF14, TNFSF15, TNFSF18, TNFSF4, TNFSF8, TNFSF9, TNNI2, TNNI3, TNNT2, TOP1, TP53, TPI1, TPM1, TPM2, TPM4, TPO, TPSB2, TPSG1, TPT1, TSLP, TXNDC12, TYK2, TYMS, TYRO3, UBB, UBC, UBE2G2, UBE2I, UBE2L3, UBE2N, UCHL1, UFC1, UFM1, ULBP1, ULBP2, ULBP3, UNC5C, UNC5D, USP25, VAV1, VCAM1, VEGFA, VEGFC, VEGFD, VIP, VSIR, VTA1, VTN, VWF, WFIKKN1, WFIKKN2, WIF1, WNK3, WNT7A, XCL1, XPNPEP1, XRCC6, YES1, YWHAB, YWHAE, YWHAQ, YWHAZ, ZAP70, ZNRF3
Column: jjy190_suppl_supplementary_tables.xlsx-S4_Full_DP-Unnamed_5; jjy190_suppl_supplementary_tables.xlsx-S8_WGCNA_modules-EntrezGeneSymbol; jjy190_suppl_supplementary_tables.xlsx-S13_FACS-protein_corr-Unnamed_13
Caption: [FACS, Materials and Methods]. The plasma proteome was not associated with immune cell compositions [**Table S13**]  Click here for additional data file

Paper: PMC6441306
